Paper: PMC8826580
Gene lists read by software from the paper's tables and supplementary files (Rummagene). Names were converted to human gene symbols, whatever the organism studied; row order is not kept.

Column: Table1.XLSX-table-s2-Table-S2_The_gene_sets_for_identifying_each_tumor-infiltrating_immune_cell_type
Caption: Click here for additional data file
Genes (653): ABAT, ABCA1, ABCB1, ABCD1, ABTB1, ACADM, ACP5, ACTG1, ACTR3, ADA2, ADAM28, ADAM8, ADAMTS12, ADAMTS3, ADGRE1, ADGRE3, ADRM1, AHCYL1, AHCYL2, AHSA1, AIF1, AIM2, AKNA, AKR7A3, AKT3, ALCAM, ALDH1A2, ALDH3A2, ALDH9A1, ALOX15, AMPD2, AMT, ANK1, ANKRD22, ANXA5, APOBEC3A, AQP9, ARHGAP15, ARHGAP25, ARL1, ASB2, ASGR1, ASGR2, ATIC, ATP5F1A, ATP5F1B, ATP5MG, ATP6V1A, ATP6V1B2, AXL, B3GALNT1, B3GALT2, B3GAT1, BACH2, BASP1, BBS12, BCL11B, BCL2, BCL2L1, BCL6, BIRC3, BIRC5, BLK, BRIP1, BST1, BST2, BTN2A2, BTN3A2, BTNL8, C1GALT1C1, C1QB, C1QC, C1orf162, C1orf54, C2CD4A, C2CD4B, C5AR2, C5orf15, CA2, CALD1, CAMTA1, CAPG, CAPZA1, CARD8, CASP5, CBX6, CCDC88A, CCL1, CCL13, CCL14, CCL18, CCL20, CCL21, CCL23, CCL26, CCL3L1, CCL3L3, CCL4, CCL5, CCNA1, CCNB1, CCR2, CCR7, CCR9, CCT6B, CD101, CD109, CD14, CD151, CD180, CD19, CD1D, CD2, CD200, CD207, CD209, CD22, CD27, CD300LB, CD300LF, CD302, CD33, CD36, CD37, CD38, CD3D, CD3E, CD3G, CD4, CD40, CD47, CD48, CD52, CD53, CD59, CD6, CD68, CD69, CD7, CD70, CD72, CD79B, CD83, CD84, CD86, CD8A, CD96, CDA, CDC25C, CDC5L, CDC7, CDH2, CDH3, CDHR1, CDK5, CDK5R1, CEACAM3, CEACAM8, CEBPA, CENPF, CETN3, CFHR3, CFL1, CFP, CHRM3, CHST12, CHST15, CLEC10A, CLEC17A, CLEC1A, CLEC4A, CLEC4C, CLEC5A, CLEC7A, CLEC9A, CLIC2, CLIC3, CLTB, CMA1, CNPY3, CNPY4, CNR1, CNR2, COL23A1, COL4A4, COL5A3, COX7A2L, CPA3, CPM, CR2, CREB1, CREB3L4, CREB5, CRTAM, CRTC2, CRTC3, CRYBB1, CSE1L, CSF1, CSF1R, CSF2, CSF2RA, CSF3R, CSNK2A2, CSRP2, CSTA, CSTB, CTBS, CTPS1, CTSD, CTSG, CTSS, CTSZ, CXCL1, CXCR1, CXCR2, CXCR4, CXCR6, CYBB, CYP27A1, CYP27B1, CYRIA, CYTH1, DAB1, DAB2, DACH1, DAPK1, DAPK2, DAXX, DAZAP2, DBNL, DCAF12, DDX17, DDX55, DEPDC5, DGKH, DHFR, DLC1, DLEU7, DLL4, DNAJC12, DOC2B, DPP4, DPYD, DRC2, DUSP14, DUSP2, DUSP6, DYNLL1, DYRK2, EGR3, EIF1, EIF3M, EIF4A1, ELMOD3, EMP1, EMP3, ENC1, ENG, ENTPD5, ERBB3, ESCO2, ETS1, EVI5, EXO1, EXOC6, F11R, F12, FABP1, FABP5, FADD, FASLG, FBXO30, FCAR, FCGR1A, FCGR2A, FCGR2B, FCGR2C, FCGR3A, FCN1, FCRL1, FCRL2, FCRL3, FCRL5, FCRLA, FERMT3, FES, FFAR2, FGF18, FGF2, FN1, FOSB, FOSL1, FOXP3, FPR1, FPR2, FRAT2, FRMD4A, FST, FSTL1, FTL, FUCA1, FURIN, FUT4, FUT5, FZD2, FZR1, GAB3, GABARAP, GASK1B, GATA2, GATA3, GATM, GBP3, GEMIN6, GFPT2, GIPR, GLS2, GMPR, GNAI1, GNG7, GNLY, GPR137B, GPR18, GPR183, GPR25, GPR27, GPR65, GPRC5C, GPSM3, GPT2, GPX1, GRB2, GREM2, GRIN1, GSTA4, GZMA, GZMH, GZMK, HAL, HAVCR1, HDAC9, HDC, HDGFL2, HELLS, HEY1, HIGD1A, HIVEP2, HK3, HLA-DOB, HLA-DQA1, HLA-DQA2, HLA-E, HNMT, HOXA1, HRH1, HS2ST1, HS3ST1, HSD11B1, HSPA4, HSPA6, HSPB6, HTR2B, HUNK, HVCN1, IARS1, ICAM2, ICAM3, IDH3A, IFT80, IGF1, IGF2, IGFBP5, IGSF6, IKZF1, IL10RB, IL12A, IL17A, IL17C, IL17F, IL17RA, IL17RC, IL17RE, IL18BP, IL21R, IL23A, IL26, IL2RB, IL32, IL3RA, IL4R, IL5RA, ILDR1, INKA2, INPP5F, IRAG2, IRF1, ISM2, ITGA2B, ITGA4, ITGA9, ITGAL, ITGAM, ITGB4, ITIH2, ITK, IVNS1ABP, KANK2, KDM4C, KIF11, KIR2DL1, KIR2DL2, KIR2DL3, KIR2DS1, KIR2DS2, KIR2DS4, KIR2DS5, KIR3DL1, KIR3DL2, KIRREL3, KLHL21, KLHL7, KLRC1, KLRF1, KLRG1, KNTC1, KRT23, KRT80, KRT86, L1CAM, LAIR2, LAMC1, LAMP2, LAMP3, LCK, LCORL, LDB3, LGALS1, LGMN, LILRA5, LILRB5, LIPA, LMNB1, LONRF3, LRP1, LRRC32, LRRC42, LST1, LTC4S, MAGED1, MAK, MAN1B1, MAPK7, MARCKSL1, MARCO, MBP, MC5R, MDH1, METRNL, METTL21A, MFAP3L, MGAM, MICA, MICAL3, MICB, MINPP1, MLST8, MMD, MMP12, MMP15, MMP25, MNDA, MOCOS, MPL, MPZL1, MRC1, MS4A1, MS4A2, MS4A6A, MSRB1, MYL6B, NAA16, NCAM1, NCF1, NCR1, NCR2, NFATC2IP, NIBAN3, NKG7, NME8, NOS2, NOTCH3, NPL, NR4A3, NRP1, NRP2, NUCB2, NUF2, OFD1, OGT, OSBPL1A, P2RX5, P2RY10, P2RY14, PARVG, PDCD1, PDCD1LG2, PDCD6, PDE4B, PDE6C, PDIA4, PDPN, PELO, PHLDA1, PHRF1, PIK3IP1, PILRA, PKD2L2, PLA2G4A, PLAU, PLEK, PNOC, PNPLA6, PORCN, PQBP1, PRC1, PRDX1, PROK2, PRSS23, PSAP, PSAT1, PSMC4, PTGDR2, PTGER2, PTGES2, PTGIR, PTGS2, PTRH2, RAB1A, RAB27B, RAB38, RAE1, RAET1E, RALB, RBMS3, RCSD1, RDX, RETNLB, RETREG1, RGS1, RGS16, RHOA, RNASE2, RNASE3, RNF125, RNF141, RPL37A, RPS24, RPS7, RPS9, RRAGD, RRP12, RTKN2, RUBCN, RYR1, S100A12, S100A4, S100A8, S100A9, SAMSN1, SAV1, SDCBP, SEC14L1, SELE, SELL, SELP, SERTAD2, SH2D6, SH3KBP1, SIGLEC10, SIGLEC5, SIGLEC7, SIGLEC8, SIGLEC9, SIRPA, SIT1, SKAP1, SLA, SLAMF9, SLC15A3, SLC18A2, SLC25A37, SLC35B3, SLC6A4, SLC7A7, SMCO4, SNURF, SP100, SPCS3, SPIB, SPP1, SRA1, ST3GAL6, ST8SIA4, STAB1, STAC, STAP1, STEAP4, SYNM, TACSTD2, TAGAP, TBX21, TCL1A, TEX264, THBD, THUMPD2, TIGIT, TIMM13, TLR8, TMBIM6, TMED2, TMPRSS3, TNFAIP2, TNFRSF10C, TNFRSF17, TNFRSF1A, TNFRSF6B, TNFSF14, TNIP2, TOGARAM2, TRAF1, TRAF3IP2, TRAT1, TREM1, TREM2, TREML1, TREML4, TSLP, TXNIP, TYRO3, UBASH3A, UBD, UPK3A, UPP1, VCAM1, VNN1, VNN2, WNT5B, XPO6, YBX2, ZAP70, ZCCHC2, ZEB2

Column: Table1.XLSX-table-s3-Table-S3_The_correlation_analysis_in_expression_of_26_RNA_modification_writers
Caption: Click here for additional data file
Genes (20): ADAR, ADARB1, CFI, CLP1, CPSF1, CPSF2, CPSF3, CPSF4, CSTF1, CSTF2, CSTF3, METTL14, NUDT21, PABPN1, PCF11, RBM15, TRMT10C, TRMT6, TRMT61A, TRMT61B

Column: Table1.XLSX-table-s3-Unnamed_1
Caption: Click here for additional data file
Genes (20): CPSF2, CPSF3, CPSF4, CSTF1, CSTF2, CSTF3, METTL14, METTL3, NUDT21, PABPN1, PCF11, RBM15, RBM15B, TRMT10C, TRMT6, TRMT61A, TRMT61B, VIRMA, WTAP, ZC3H13

Column: Table1.XLSX-table-s6-Unnamed_2
Caption: Click here for additional data file
Genes (31): ABL1, ACTG2, AKT1, ALKBH3, AP1M2, ATR, AURKA, BRAF, BRD4, CAPN1, CDK7, CLDN7, CTLA4, CXCL10, EGFR, ESR1, FAP, FEN1, GATA6, HDAC6, HLA-A, IDH2, IGF1R, LIG1, MAPK8, MYC, PDGFRA, ROCK1, SOX17, TNKS, TP53

Column: Table1.XLSX-table-s6-Unnamed_3
Caption: Click here for additional data file
Genes (32): ACTR1B, ADAM12, ANAPC1, APEX1, BIRC5, CETN2, CHUK, CLDN4, CRBN, CXCL9, EIF2AK3, ERBB2, ESR1, FCGR1A, HAVCR2, HDAC1, HLA-B, JAK1, KIF11, LIG1, LOXL2, MAP2K5, MDM4, MET, MLH1, PORCN, PTK2, SOX18, SOX9, SRC, TCF12, TERT

Column: Table1.XLSX-table-s6-Unnamed_4
Caption: Click here for additional data file
Genes (31): ACTR1A, ADAM19, ALK, ANAPC10, APEX2, ATM, BCR, BRD2, CDH1, CUL4A, ERBB3, ESR2, GSK3A, GZMA, HLA-C, IDH1, INSR, LAG3, MAP2K1, MAPK8, MCM2, MLH3, PAK1, PIM1, PLK1, ROR2, RPS6KA3, TEK, TP53, TWIST1, VEGFA

Column: Table1.XLSX-table-s6-Unnamed_5
Caption: Click here for additional data file
Genes (27): ANAPC11, APLF, AURKB, BCAP31, BRD9, CNN1, CUL4B, FEN1, GZMB, HDAC8, JAK2, KIT, MAPK3, MAPK9, MCM3, MDM2, MSH2, NAMPT, PDCD1, ROCK2, STK10, TAGLN, TAP1, TNKS2, VIM, WDR48, ZEB1

Column: Table1.XLSX-table-s6-Unnamed_6
Caption: Click here for additional data file
Genes (26): ANAPC13, ATM, BRDT, COL4A1, CSF1R, DDB1, GSK3B, HDAC9, IFNG, KIT, MAP3K8, MAPK10, MCM4, MRE11, MSH3, PDCD1LG2, PLK3, PSME3, RIPK1, SYK, TAP2, TGFB1, TWIST1, TWIST2, USP1, ZEB2

Column: Table1.XLSX-table-s6-Unnamed_7
Caption: Click here for additional data file
Genes (23): ABL1, AKT1, ANAPC2, ATR, CCN2, DDB2, KDR, KRAS, MAPK8, MCM5, MSH6, PAK2, PRF1, PRKDC, PSMD14, SIRT1, SMARCA4, TIGIT, TNFSF10, ULK1, USP47, WNT5A, ZEB1

Column: Table1.XLSX-table-s6-Unnamed_8
Caption: Click here for additional data file
Genes (20): ANAPC4, ARAF, ATRIP, AURKC, BRD3, CTPS1, EPHB3, ERCC1, LILRB2, MAPK9, MCM6, PAK3, PARP1, PCNA, PDGFRB, RPS6KB1, TAF1, TBX21, USP7, ZEB2

Column: Table1.XLSX-table-s6-Unnamed_9
Caption: Click here for additional data file
Genes (19): ANAPC5, BCL2A1, BLM, CLEC4M, DOT1L, ERCC2, FLT3, IKBKB, LRRK2, MAPK1, MAPK10, MCM7, PARP6, PDGFRB, PIKFYVE, PMS2, RAC3, RFLNB, SMARCA2

Column: Table1.XLSX-table-s6-Unnamed_10
Caption: Click here for additional data file
Genes (15): ABL1, AKT2, ANAPC7, BIRC2, BRCA1, ERCC3, EZH2, FSTL3, IKBKB, LTK, MAPK7, NOD1, PCNA, POLD1, RAC1

Column: Table1.XLSX-table-s6-Unnamed_11
Caption: Click here for additional data file
Genes (16): ATM, BRCA2, CHUK, ERCC4, HSPB1, JAK2, LIMK1, NUAK1, PDGFRB, POLA1, POLD2, PRKDC, RAF1, SEC24B, TEC, TIPARP

Column: Table1.XLSX-table-s6-Unnamed_12
Caption: Click here for additional data file
Genes (15): ATR, BCL2L10, BRIP1, BTK, DDR1, EPHB4, ERCC5, IFI30, IGFBP3, MAPK7, PARP2, PLK2, POLA2, POLD3, RPS6KA1

Column: Table1.XLSX-table-s6-Unnamed_13
Caption: Click here for additional data file
Genes (14): BCL2L2, BUB1, CCNH, EHMT2, ERCC6, IRAK4, KIF11, MAP2K2, POLD1, POLD4, PXDC1, RAC2, SEC23A, TGFBR1

Column: Table1.XLSX-table-s6-Unnamed_14
Caption: Click here for additional data file
Genes (12): AKT2, AKT3, BUB1B, CDK7, DCTN2, DDR1, EHMT1, ERCC8, POLD2, PTK2B, RFC1, SEMA7A

Column: Table1.XLSX-table-s6-Unnamed_15
Caption: Click here for additional data file
Genes (12): BUB3, CENPE, CETN2, GTF2H1, HDAC3, KIT, NTRK1, POLD3, RFC2, RPS6KA2, SH3PXD2A, TTK

Column: Table1.XLSX-table-s6-Unnamed_16
Caption: Click here for additional data file
Genes (11): CCNA1, CHAF1A, DCTN6, FGFR1, GTF2H2, HDAC2, PDK1, PIM2, POLD4, RFC3, TAGLN

Column: Table1.XLSX-table-s6-Unnamed_17
Caption: Click here for additional data file
Genes (11): BRD1, CCNA2, CHEK1, GTF2H3, JAK3, PDGFRB, PDPK1, POLE, RFC4, SEC24A, TGFBI

Column: Table1.XLSX-table-s6-Unnamed_18
Caption: Click here for additional data file
Genes (11): BCL2L1, CAMK1, CCNB1, CHEK2, FGL2, GTF2H4, MAP2K1, POLE2, RFC5, SRC, TNS1

Column: Table1.XLSX-table-s6-Unnamed_19
Caption: Click here for additional data file
Genes (12): BCL2L2, CCNB2, CDK9, CLK2, FGFR3, GTF2H5, NUAK2, POLE3, PRKDC, RAB10, RPA1, TPM1

Column: Table1.XLSX-table-s6-Unnamed_20
Caption: Click here for additional data file
Genes (10): CCNB3, DCLRE1C, JAK2, LIG1, MAP2K2, POLE4, RAB32, ROCK2, RPA2, TNFRSF10B

Column: Table1.XLSX-table-s6-Unnamed_21
Caption: Click here for additional data file
Genes (10): AURKB, CCND1, DDB1, KIF2C, MNAT1, PIM3, PRIM1, RET, RPA3, ST6GALNAC4

Column: Table1.XLSX-table-s6-Unnamed_22
Caption: Click here for additional data file
Genes (9): CCND2, DDB2, FLT1, KDR, MAP4K5, PCNA, PRIM2, RAB35, RPA4

Column: Table1.XLSX-table-s6-Unnamed_23
Caption: Click here for additional data file
Genes (9): AKT3, CCND3, DUT, FLT4, KIF3A, PIM3, POLD1, RFC1, SSBP1

Column: Table1.XLSX-table-s6-Unnamed_24
Caption: Click here for additional data file
Genes (6): CCNE1, DCTN3, ENDOV, POLD2, RFC2, ZHX2

Column: Table1.XLSX-table-s6-Unnamed_25
Caption: Click here for additional data file
Genes (6): AXL, CCNE2, ERCC1, POLD3, RFC3, TREX1

Column: Table1.XLSX-table-s6-Unnamed_26
Caption: Click here for additional data file
Genes (6): CCNH, CHUK, ERCC2, KDR, POLD4, RFC4

Column: Table1.XLSX-table-s6-Unnamed_27
Caption: Click here for additional data file
Genes (5): CDC14A, ERCC3, OSBPL1A, POLE, RFC5

Column: Table1.XLSX-table-s6-Unnamed_28
Caption: Click here for additional data file
Genes (5): CDC14B, ERCC4, POLE2, RAB3C, RNASEH1

Column: Table1.XLSX-table-s6-Unnamed_29
Caption: Click here for additional data file
Genes (5): AP2M1, CDC16, ERCC5, POLE3, RNASEH2A

Column: Table1.XLSX-table-s6-Unnamed_30
Caption: Click here for additional data file
Genes (5): AP1S1, CDC20, ERCC6, POLE4, RNASEH2B

Column: Table1.XLSX-table-s6-Unnamed_31
Caption: Click here for additional data file
Genes (5): AP2S1, CDC23, ERCC8, RAD23A, RNASEH2C

Column: Table1.XLSX-table-s6-Unnamed_32
Caption: Click here for additional data file
Genes (5): CDC25A, CLTA, FAN1, RAD23B, RPA1

Column: Table1.XLSX-table-s6-Unnamed_33
Caption: Click here for additional data file
Genes (5): CDC25B, CLTC, FANCA, RBX1, RPA2

Column: Table1.XLSX-table-s6-Unnamed_34
Caption: Click here for additional data file
Genes (5): CDC25C, FANCB, PSMB11, RFC1, RPA3

Column: Table1.XLSX-table-s6-Unnamed_35
Caption: Click here for additional data file
Genes (5): CCR7, CDC26, FANCC, RFC2, RPA4

Column: Table1.XLSX-table-s6-Unnamed_36
Caption: Click here for additional data file
Genes (5): AP1S3, CDC27, FANCD2, RFC3, SSBP1
